Paper: PMC3267866
Gene lists read by software from the paper's tables and supplementary files (Rummagene). Names were converted to human gene symbols, whatever the organism studied; row order is not kept.

Column: v1.xml-Table_1-Injury_site
Genes (5): CD1A C5 C6 C7 C4A
